Paper: PMC12014540
Gene lists read by software from the paper's tables and supplementary files (Rummagene). Names were converted to human gene symbols, whatever the organism studied; row order is not kept.

Column: Table2.xlsx-up-expressed_proteins-Unnamed_2
Genes (178): VAT1 SERPINB6 THRAP3 KRT1 SSB RPSA ANXA1 LTA4H CSTB RANBP1 FTL CPVL LXN OGFRL1 LSP1 BACC1 PDXK PGD HDGF CASP1 IFIT1 ATP6V1B2 MLKL MDH1 BUB3 TBC1D10B PEBP1 CTBS AMPD3 H1-5 PSTPIP1 CD63 ACAT1 IFI16 DCPS SEPTIN9 ACYP1 CYBB SLK RNPEP KCTD12 PYGL ATG7 TKFC CYP4F2 ANP32A GYS1 IL1RN SERPINB1 EIF4E DBNL GIMAP4 MYO1F HLA-DRA ASRGL1 HEBP2 DENR SRSF7 SF3B1 TES KRT10 DDTL PXN PPA1 ADSL C5AR1 PRAM1 DEK PPP6R1 DHX15 WIPF1 H4C1 ESYT1 LAP3 SH3KBP1 PSMB3 SERPINB8 CDA RBBP4 RBBP9 RNASE2 OAS3 DEFA3 SNRPF LTB4R SNRPD3 PIN4 HINT1 EVL RCSD1 ARPC1A CA1 LMNA NAXE STK10 SQOR ARPC1B PADI4 COPA RAB5C SUB1 BASP1 EDF1 COPB1 SNX1 ENO3 SDCBP CAMK2B CBL TPR YBX1 PITHD1 PSMB9 GNS HBB SORD MEFV AP1M1 SSBP1 ILF2 CTSB KRT9 PRKACA ADA CD59 PGK1 VAV1 NONO SERPINA1 OGFR PPP1R18 AHNAK STRN RAB27A DYNC1I2 HBA1 IFIT3 AZU1 GYG1 TUBA3D KRT5 CTSZ HIP1 VAMP8 CPNE3 ACADM PAG1 KHDRBS1 PPIL1 LILRA3 HLA-DRB1 PSME1 EIF6 HNRNPL TAF15 PTGES3 S100A4 GALNS GOT1 CSTA CYBA PRDX5 LUC7L2 OLR1 NAMPT MAPK3 AP3B1 EIF3A ETHE1 MARCKS LGALS1 TKT PYCARD EHBP1L1 ANXA6 SAMHD1 HNRNPR LRRFIP1

Column: Table2.xlsx-under-expressed_proteins-Unnamed_2
Genes (99): ANP32B UBA7 AIF1 NUCB2 TGFB1 NCK2 SYTL4 CLTA HNRNPD EIF5A2 SLMAP MAPRE2 TST NEXN SLC25A5 SUSD1 TBCB F11R SPARC MYL3 PARVB MYLK ROCK2 FHL1 FASN EHD3 HPCAL1 TBXAS1 COX5A PPIF MPIG6B FOLR3 SNAP23 FHOD1 MYH14 ESAM APOA1 PDLIM7 CASS4 UTRN SRGN CHIT1 ILK TMED7 DDOST RSU1 HPSE ENO2 TPM4 ITGA2 SACM1L TIMP1 SRC LTBP1 DCTN2 RRBP1 CLEC1B ECH1 KIF2A CD226 CAVIN2 STMN1 B2M RAB27B LSM3 ALOX12 PPM1A ITGB1 PLG PROS1 LGALSL EMILIN1 TPM1 RGS10 PIP4K2A TLN1 NID1 MMRN1 RASGRP2 PTGS1 CLU GCLM ENDOD1 NUDT5 MYL9 USP14 HSPB1 ATP5PF SH3BGRL2 DNM1L EPS15L1 CALD1 TLN2 MPP1 DEFA4 GPD2 ATP2A3 APP HPRT1
